Paper: PMC12605338
Source: Rummagene, which extracts columns of genes from supplementary tables. Genes are given as human symbols even where the study used another organism, and not in the table's order.

Column: tcr-14-10-6723.nxml-Table_1-Symbol
Genes (36): KRT3 FGF5 RIPOR3 LRRN4CL B3GNT7 MORN3 CCDC110 USP9Y RBP1 SYT14 CD164L2 THRSP ADRA1D PMEPA1 MMP1 TRIML2 GOLGA8B SLC35C1 DIPK1A GPT CLDN23 FJX1 SCG5 ACACB ZGLP1 LMTK1 PLIN5 MCEMP1 SMS FRMD5 PLIN4 GPIHBP1 CDK6 THBS1 S1PR4 HOXB8
